Paper: PMC3352898
Source: Rummagene, which extracts columns of genes from supplementary tables. Genes are given as human symbols even where the study used another organism, and not in the table's order.

Column: pone.0036301.s002.xlsx-Sheet1-Unnamed_1
Caption: each of the mutants compared to Ad5.CMV-Null are submitted as supporting material (Tables S1, **S2**)  R342K. The 100 most altered genes. a) 50 upregulated; b) 50 downregulated(XLSX)  Click here for additional data file
Genes (97): MYOC ANKRD13C IL33 EPHX4 TMEFF2 PIK3R3 SEC11C SLFN5 KCTD14 SDF2L1 TRHDE DNAJC3 TXNDC16 LRRC40 KLF15 PKIA ADGRG1 CDH15 BEX2 GOT1 PDIA4 TAC1 HSPA6 PLA2G15 SLC22A15 TMEM35A ITPRID2 GABRB1 DIO2 NDP MIS12 HERPUD1 DNAJB9 LPAR6 RASD1 STIM2 FBXO16 MSTO1 SFN ESM1 HSP90B1 LRRC34 S1PR1 TNFRSF9 TNFRSF21 NFXL1 CCDC148 ENPP1 TMEM107 ABHD3 ZNF548 SEL1L SERAC1 MTSS1 PKP2 DNAJC6 PECR TMEM108 EML2 SUSD5 LIF OMD C3orf52 DERL3 BEX5 RNF128 AGTR1 ANPEP OLAH DOCK4 DNAI3 TMEM100 PAPPA2 SPX AKAP12 CRELD2 KYNU ITGA2 SACS UNC5B FICD CDK2AP2 CEBPG PKIB ZNF207 HYOU1 C3AR1 LZTFL1 ANKRD22 S1PR3 ZNF718 ATP8A1 ERO1B HSPA5 B3GNT5 PTHLH LAMP3

Column: pone.0036301.s006.xlsx-Sheet1-Unnamed_1
Caption: on a revision of trabecular meshwork gene expression studies from us and other investigators (**Table S6**)  Physiological Biomarkers List for Glaucoma (Trabecular Meshwork). (XLSX)  Click here for additional data file
Genes (46): SELE THBD CHDH RNASE2 SERPINF1 COCH CXCL2 TAC1 PTGDS S100A8 FBLN1 SAA1 MYOC MGP SERPINA3 CCT2 SCG2 CRYAB PTHLH BGN PDIA2 MMP1 SOD1 CSTA SFRP1 CCN2 TMOD3 OGN CYP1B1 SPRR1B IL6 FBLN5 MMP3 MMP12 APOD TAGLN TIMP1 THBS1 LOX FBN1 ANGPTL7 IGF1 VCAN CHI3L1 CALR PDPN

Column: pone.0036301.s004.xlsx-Sheet1-Unnamed_1
Caption: mutants compared to Ad5.CMV-Null are submitted as supporting material (Tables S1, S2, S3, and **S4**)  K423E. The 100 most altered genes a) 50 upregulated; b) 50 downregulated(XLSX)  Click here for additional data file
Genes (99): VPS13C RNF6 RPAP3 STX16 DDAH1 FBXW11 EXOC5 IFIT3 XAF1 SAMHD1 LOX GSPT1 CTNNA1 RNF213 FHL1 ZBTB20 TWF1 STIP1 PARP9 MCL1 RAB35 RORB IFI44 CDK17 BCL2L1 EPSTI1 CMPK2 NCKAP1 STAT1 RSAD2 OAS3 SLC4A4 PIK3C2A HNRNPH1 IFI6 TRPV2 IFIT1 ACTA2 PTGER3 DAPK3 RRM1 HSPA4 DNAJB4 PTPN12 RAB5A MBNL1 ZCCHC7 CALM1 IFITM1 PHTF2 LMAN1 OAS1 KITLG GLS PTPRG F2RL2 MX2 ITGA9 SRPRA MCTP2 IGF1 MYOC KCNK2 OAS2 ISG15 GSN C1S CYP1B1 IRF7 ANAPC5 HTR2B TM9SF3 TCF12 IFI44L MX1 YWHAE VPS35 SKP2 WDR1 IFI35 TNFRSF10D IFI27 UBE2D3 IFIH1 HERC6 MARCKS USP18 CDK2 TRIM14 FH DDX60 MIB1 JAM3 KCNT2 DTX3L NASP BST2 RGS4 PMCH

Column: pone.0036301.s005.xlsx-top12h-Unnamed_1; pone.0036301.s005.xlsx-top12h-Unnamed_7
Caption: D380N, though still at the top of the list (Tables S1, S2, S3, S4, **S5**)  Taqman FC and p-values of selected relevant genes. Comparison to microarray FC(XLSX)  Click here for additional data file
Genes (10): STC1 IGF1 SFRP1 MMP12 THBD MMP1 CXCL12 RAB39B SNCA MMP3

Column: pone.0036301.s001.xlsx-Sheet1-Unnamed_1
Caption: (p≤0.05) from each of the mutants compared to Ad5.CMV-Null are submitted as supporting material (**Tables S1**)  Q368STOP. The 100 most altered genes. a) 50 upregulated; b) 50 downregulated(XLSX)  Click here for additional data file
Genes (97): DNAJC3 NEFL CDH15 OLAH HSPBAP1 HGF N4BP2 PKIB CDC6 LPAR6 SDF2L1 TMEFF2 GLUD1 MSTO1 TAC1 DNAJC6 PPP2R1B PIGA TNFAIP6 PDE4B EML2 EDNRA MPV17L2 CEP70 BEX2 IFI44L BEX5 SEC11C LRRC17 RAB39B MYOC MTUS1 TMT1A EPHX4 PGM2L1 ITGA4 ECM2 FMO3 HSPA5 SVIL IL20RB ANK3 TMEM50B ST8SIA4 SLC1A1 ALG9 SEL1L MIS12 MOCOS TMEM100 PDIA4 FBXO16 SYBU SYTL5 ABCA8 SLC22A15 GOT1 CDK2AP2 VEPH1 TMEM119 STC1 GABRB1 TNFRSF19 TMEM35A CABLES2 RASD1 CHST6 CRELD2 STEAP3 CCDC102B RGCC FABP4 TSLP DNAJB9 GAB1 LAMP3 NDNF RGS2 IL33 CKB DERL3 ADD3 IGFBP5 PDGFD IL33R SPX KCTD14 CAMTA1 PECR CCL8 FICD ERO1B DIO2 ATP8A1 S1PR3 BMP5 MXD1

Column: pone.0036301.s003.xlsx-Sheet1-Unnamed_1
Caption: of the mutants compared to Ad5.CMV-Null are submitted as supporting material (Tables S1, S2, **S3**)  D380N. The 100 most altered genes. a) 50 upregulated; b) 50 downregulated(XLSX)  Click here for additional data file
Genes (97): VCAN RAB7B ZNF385D TNS3 KBTBD8 FYCO1 DKK2 PLA2G12A ADCY9 TSHZ1 IL33 ALDH3A2 TXNIP MCM9 TFDP2 EPPK1 ZNF658 SYTL5 GLUD2 ZNF44 MMP12 ALDH5A1 FGF1 F3 CKB MYOC HAS2 YPEL3 TMEM100 TTYH2 ANKRD13C TMEFF2 SLC25A45 CHI3L1 PCNX1 FANCB ITGA2 CEP68 TMEM158 SLC46A3 PRKAA2 ABCC6 RGS7 RSPO3 DGKH SLC12A8 BCL2L11 STC2 NEFL HHIP C2 ALDH3A1 FEM1B ANG THAP2 ZBTB44 PFKFB2 ZNF93 PKIB CERS6 H2AC15 FRS2 TXNDC16 ZNF785 JADE1 GALNT15 ST8SIA4 SMIM43 BDH2 CLDN1 SMPDL3A HSD17B6 ACTG2 SLC8A1 LIFR DIAPH3 PCDH10 CDK5RAP2 DUSP6 VMA22 RBM43 PCDH7 STC1 FBXO32 TBC1D8 IL7R H2AC11 CD24 CYP2U1 SOX4 ZNF706 NFATC4 FABP4 PRRT3 PTHLH LIPG DEPP1
